Paper: PMC13099577
Gene lists read by software from the paper's tables and supplementary files (Rummagene). Names were converted to human gene symbols, whatever the organism studied; row order is not kept.

Column: pnas.2532091123.sapp.pdf-17-Gene
Genes (8): BCAT1, GADL1, GLUD1, GOT1, GOT2, PAH, SCCPDH, SHMT1
